Paper: PMC13609428
Source: Rummagene, which extracts columns of genes from supplementary tables. Genes are given as human symbols even where the study used another organism, and not in the table's order.

Column: v1.xml-Table_A9-Removed_Gene
Genes (19): CXCL8, DEPTOR, ICAM1, IL1B, IL6, NFKB1, NFKB2, REL, RELA, RELB, RICTOR, RPL11, RPL31, RPL35, RPL7, RPS11, RPS3A, SELE, TSC1
